Paper: PMC5378277
Gene lists read by software from the paper's tables and supplementary files (Rummagene). Names were converted to human gene symbols, whatever the organism studied; row order is not kept.

Column: medscimonitbasicres-23-87.nxml--Transcripts
Caption: Genes’ mRNA expression levels in different types of cellsBrainCD163ARG1FGL2GALSEMA3ASEMA4ASEMA4DSEMA6DSEMA7AIDO1IDO2
Genes (12): ARG1 CD163 SEMA4A IDO2 SEMA3A SEMA7A GAL SEMA6D IDO1 GAPDH FGL2 SEMA4D

Column: medscimonitbasicres-23-87.nxml--Genes
Caption: Genes’ mRNA expression levels in different types of cellsBrainCD163ARG1FGL2GALSEMA3ASEMA4ASEMA4DSEMA6DSEMA7AIDO1IDO2
Genes (11): FGL2 IDO2 SEMA6D IDO1 ARG1 SEMA3A SEMA4A CD163 SEMA7A GAL SEMA4D
